Paper: PMC5984825 (part 2 of 2)
Source: Rummagene, which extracts columns of genes from supplementary tables. Genes are given as human symbols even where the study used another organism, and not in the table's order.

Column: 11689_2018_9237_MOESM7_ESM.xlsx-Autism_vs_control_Voineagu-Unnamed_15
Genes (982): USP5, RAD50, SOX4, CSNK1D, IGF2R, NDUFAF1, SPRY1, OXR1, SUPT4H1, CRADD, AKR1C3, ASXL2, PLA2G7, CIC, SLC2A5, HCLS1, PGBD1, SLC25A39, IFNGR2, ACKR3, UNG, TMEM51, PTPRN2, NPM2, S100A11, ICA1, TOPBP1, PANX2, RNMT, RMP64, CD53, SFTPD, SLC7A2, HSP90B1, SEC61A1, XPR1, PTPRZ1, ANKRD13C, ZNF25, SLC16A9, IFI16, TMX1, SEC14L1, CMTM7, MKNK1, DHPS, HCN1, TMEM18, DLX1, ZNF655, MKNK2, CXCL12, CYC1, GPNMB, NFX1, COQ3, STAT4, RAC2, NKIRAS1, LAPTM5, TOP2B, EID1, CSMD1, VGF, ATG2A, HDAC4, GLMN, NUDT2, ATG7, MPC1, SNAP23, SART1, SNU13, GAD2, ZDHHC17, POLR3C, ZMIZ1, ELF1, ACTR1B, NACC2, PRKCB, PIK3R2, LIAT1, TMEM176A, RPLP1, ADM, TTC19, ZNF423, TRPM6, PVALB, SAMM50, OLFM1, FAM111A, NQO1, ATRIP, DCLK1, EIF2AK2, SDHAF3, EHD2, CD320, HEBP2, DFFA, EGFL7, AAMDC, CTSC, TMEM208, ITGB2, DHFR2, TMED9, GLIS3, USP37, ANXA5, SLC41A1, STN1, STX2, LAT2, UQCRC1, SF3A1, ZFHX3, FAM177A1, BIRC3, LRCH2, ACOX1, AGPS, SHMT2, NDUFB7, TNPO1, RBSN, FBLN7, FYN, PTS, PUS7, ELMO1, ZFP36L1, PC, IDS, PRCP, VGLL4, ACBD6, EYA2, HSPB1, BRWD1, ACTR6, KCTD13, SST, MYG1, COPG1, ALKBH3, KDELR1, GSTO2, HARS1, BTN3A3, PIM1, PHF21A, SRPX, PPP1R2, BMP7, IDH3A, AEBP1, ZNF559, BAG3, PARK7, ITM2C, KLHDC2, NPL, PDE4A, RAB4B, PLPP6, FGR, MRPL4, ATP6V1E1, APOC1, DCUN1D2, FBXO8, VKORC1, H2BC5, AKR1C2, ANKRD37, CDKN1A, NCAN, PRKAA1, ERC1, CACHD1, IRF7, BRICD5, ARHGAP30, OVOL2, SNRPB, BTN3A1, RGS2, NET1, HDGF, BEX5, SOAT1, DCTN2, EXOSC9, DPP8, HLA-DMA, CYTH2, TMEM156, KCNIP4, LRRC20, USE1, SLC45A1, ZFAND2B, ZNF77, ADCYAP1, SLC30A9, ID3, ROM1, PEA15, KCNJ16, RGS7, DOK2, NFXL1, MTMR7, SYNC, GRPEL2, ANXA2, BAIAP2L2, RAB3IL1, ABHD14A, CD93, DTD1, XRCC1, SERGEF, THOC5, ABCA5, RPAP1, WLS, SMPX, FAM120A, AQP1, ATPAF2, PPP1R3F, SOX9, WDR25, TRIM4, MARF1, NRSN1, EMP1, LYN, COIL, MYH9, KCNS3, ENDOV, ATP5PD, RNF126, BBS7, RAB29, LHX2, MTMR11, MAPK10, PODXL, ANAPC4, ATP2B4, FGD3, ABCB9, ISG20L2, EXOG, EIF5A2, STAT3, FUNDC1, ARID3A, STAU2, AQP6, TUBG2, DCTN6, STK39, PABPC4, CFH, SCYL3, KCNF1, FAM43B, PSMG3, LRRN1, ITPRIP, RPL41, DCAF16, SLC6A17, CXCL16, EGFR, MAT2A, SLC7A7, CHPT1, EIF2S1, PIPOX, AEN, LYRM9, SRA1, ANKS1B, CHCHD6, DHRS7B, PPP2R2B, INPPL1, PLCD1, MTMR2, ZIC2, SDF2L1, ATP5F1D, ZBTB24, WAS, PSMD9, ME3, SUV39H1, TCEA3, ANTXR2, GMPPB, GANAB, BCL2L13, FAM162A, SOX2, PELI1, CAP2, CFB, TRPT1, CREBBP, EIF2AK1, SCRG1, SDC2, SLC67A1, COA1, DDA1, PCDHB2, HAPLN4, AHI1, C1S, NIBAN2, NME1, PINK1, RPH3A, MGST1, WDR73, NFIL3, MGST3, MYBBP1A, ANO6, DUS2, MRPL11, PIH1D1, IGFBP7, CDC42EP4, GFM1, YBEY, SAT1, SLC5A3, C8orf33, SERP1, NFE2L2, MAT2B, GPRASP1, PYGL, BST2, TAGLN2, PLCE1, IDH1, KLHDC9, TCEAL4, VASP, SPTSSB, TMEM42, ACOX2, DOLPP1, NFKBIB, GMPR2, MGARP, PDGFB, INCENP, ABHD3, MCRIP2, DECR2, ZNF548, KYAT3, MOB3C, AP3M1, NAXD, DCAF12, KCNAB1, HEY2, SNX4, LYPD1, VAMP8, KCNN3, YBX3, ADCK1, CD34, FKBP5, LRRC47, SLA, MYOF, CD86, KPNA5, TNFAIP3, RPN2, RGL2, CNPY3, PDLIM3, ARFGAP1, CCDC25, PPEF1, IGFBP5, DMKN, CLIC1, C1QA, GPRASP2, ITGAV, TMEM8B, FH, PLAT, FYB1, BCL6, BCL2L12, AKNA, LRRC17, VHL, ASB8, FGF11, GYPC, SURF4, HACL1, DNAJC18, ITPR2, MTHFD2, HLA-G, EMP3, RPS15A, ABHD5, TPST2, SERTAD3, USP34, NME5, APOE, CORT, SLC35B4, SLC40A1, HAGH, SPP1, ZNF226, ATP1A2, RRAGB, PFKP, LINS1, GPN2, ITCH, SLC30A5, TRO, POLRMT, NTRK2, SLK, HNRNPM, CDK5RAP1, CEBPA, RWDD2A, MERTK, PLBD2, KLHL3, DHCR24, MLIP, ZFP2, FAM241B, ABTB1, SLC25A12, NAP1L5, VPS11, CDIP1, WWP2, CASP1, NUPR1, VPS33A, SLC7A4, GRM8, FIBP, HNRNPUL1, TSR2, ST8SIA5, SLC16A10, PLTP, CCNQ, RBM4B, CFAP91, DYNC2I1, CISD1, TEF, FGFRL1, SLTM, RHPN2, DMAC2L, GNS, RASAL1, BCAS2, SYT13, ATP5MJ, BACE2, IQSEC1, TGM2, KRT222, APBB3, RNASET2, TDP1, CNN3, HLA-DPA1, NEUROD6, LHFPL2, DPYSL3, CD81, SNRNP40, PELI2, MDH2, BOLA3, PRMT8, MAFA, SLC15A3, GOT1, GNA12, EPS15, SORD, RAVER1, MYRIP, ANKRD26, C1QC, GSS, DDIT4L, SERTAD2, KATNB1, HSPB3, ISOC2, MYH7B, PACRG, BCAP31, BRPF1, CMIP, GNG5, CACNA2D3, DBX2, KBTBD11, GSTA4, GGNBP2, CDC42EP2, EPHX1, COPS6, DHRS11, EDN3, IFITM3, RIT1, IMMT, APEH, USP11, PILRA, RABEPK, XKR8, PAPOLA, FAAH, MYOZ3, PIP4P2, SERTAD1, C1QB, DRD4, PM20D2, NCALD, NDUFAF5, NEK6, RCOR3, CA12, CUTC, ELK1, SLC2A10, MGAT1, PEX16, CALR, KCNK3, TRIO, MKRN2, MRPL2, GNG3, MAU2, PPOX, ABI3, PPARG, MYBPC1, MSANTD3, MAP1A, CPVL, SPPL2A, SCAPER, ZNF329, TGIF1, ACOT4, CLDN12, EOLA1, AMN1, PSMG1, ASTE1, P4HA1, ATP5F1A, PDK4, RPS16, PITRM1, MPP2, MS4A7, UGGT2, ZNF18, ASAP3, LCP1, CD14, GOLGB1, ATOH7, NUDT22, MRPL55, CADPS2, PARN, IRAG1, RAB23, RTN4IP1, CPNE3, GPSM3, CASK, THBS4, ADSS2, CHGB, VIP, NIPA2, NXN, GABRB3, CD99, HLA-DRB3, PRCC, PNP, ERLEC1, CCDC50, TBC1D7, COQ6, NFKBIZ, CAVIN2, ACTL6B, ARMCX5, PLOD2, ID1, CRKL, TM7SF2, CHSY1, LMF1, CBX1, ITGB5, RAB13, CAND2, ADGRG1, CPNE9, PLOD1, SPARCL1, FCGBP, ABCA1, CDA, DOP1A, BAZ1B, MDK, ABCF1, SLC39A1, CD151, GPLD1, CDC7, CLDN5, TRMT11, TSPAN3, SPR, STAM, LIX1L, DOCK2, IDH3B, TMEM47, MAP3K20, TDRKH, FAM181B, CRH, PCDHB4, TXNRD1, ATRNL1, NDUFS4, PDE8A, GOLIM4, IL1RAPL1, SPRYD7, CEP83, GFPT2, CDC16, IRF2BP2, SLC9A9, MSN, JUN, AIFM1, VPS52, FAM81A, OCA2, PCSK1, PIGS, CCL2, KANK1, RRP15, MPHOSPH8, MRPL15, VEGFA, HYLS1, EML4, HSPA1A, SMUG1, BEX4, GNB5, ANXA7, CTSA, CHMP6, SLC7A5, WDR54, SPATA7, TIMP3, CPLX1, UTP4, EXTL2, UTP18, GBP2, M6PR, MRPL16, ICMT, RGMA, H2AC6, NDUFB8, COPS7B, BCAR1, SGCB, UGDH, SMAP1, SVBP, LMAN2L, NFKB1, USP3, DSE, PALLD, VPS16, DNAJC19, PARL, STMN1, ZNF618, PLXDC2, CADPS, GARNL3, RAD1, IPCEF1, PBX3, TMEM216, FNDC4, RPL14, PPME1, PDCD2, CKS2, EIF3K, MRI1, ANXA1, NCKAP1L, SATB1, CALN1, CYP2E1, PNO1, TPK1, DGUOK, CEBPD, MCL1, OLR1, SEC62, IFI6, LAMA5, NFATC1, C19orf12, TUBGCP5, PLIN2, FRG1, CITED2, FRMPD2, EXOC3, YBX1, BLVRA, SEH1L, NUDT5, RAB39B, ANXA11, S100A10, SERF2, NDUFAB1, AQP4, QTMAN, UBLCP1, RAB1B, DDIT4, DTX2, SPCS3, SNRPA1, DTNA, DYNC1I1, NRXN1, TUBB2B, TARBP1, HMOX1, PDHB, ABCB10, TRAPPC4, OLA1, NTAQ1, ASIC3, CMTM3, DPP10, SNAP25, INAVA, CABYR, RMND5B, UCHL5, PAK1, CPSF3, SLC3A2, LY96, PDIA6, TNFRSF10B, ABLIM1, APBA2, PGLS, RPUSD3, GAD1, UBL7, AKTIP, SOCS4, STAMBPL1, GBA2, SLC33A2, ANKRD33, HAP1, TIMP1, ST3GAL1, ABCG2, DNAJB1, RRP7A, ALG13, CTSZ, VSIG4, KLHDC4, SVOP, IGDCC4, FAR2, RAB31, COLGALT1, NICN1, BTG1, ZNF7, OSBPL11, TNFRSF1A, CCNG1, EHD4, BBOF1, HSPA5, SLC38A6, NTN4, TOR3A, NADK2, CLDN10, ALDH4A1, TCEAL8, PCP4, COQ10A, ZNF425, H1-2, RELL2, PPIC, HPF1, SON, UCP2, ZNF839, RNF135, INPP5J, SPI1, PSMD2, ANAPC15, CARHSP1, HLA-A, RBPMS2, ADPRHL1, NIPSNAP2, GEM, PIAS2, TMEM100, FBLN1, QPRT, FGF9, PCGF6, ASB6, SARS2, RUFY2, CEPT1, BHLHE41, IFNAR1, SRP72, FBXO44, SHD, ASB13, ZCCHC8, FDX2, CTSB, CCT6B, NNT, RNASEH1, SEM1, TRIM52, SPACA9, TTC1, FUS, HINT2, NECAP2, SECISBP2, PTBP1, RCAN2, SH3GL2, MAOB, DHX35, ZC3HAV1, SLC25A27, CIRBP, DUSP18, NRAS, U2AF2, ATP5PF, PNPO, TMUB2, EEF1AKMT3, LGI3, NLE1, CKMT1A, JAM2, SLC16A3, DNAJB6, PKD2L1, NECTIN1, CCT3, RRAGD, ATP8B4, CADM1, RNF122, ACTR1A, HLA-E, MCEE, ZBBX, RPS19, ADA2, KBTBD7, HMG20B, RHBDF2, KCNH8, SGK1, COPS7A, UBE2N, CAAP1, DNAI7, OCIAD2, SWAP70, CSTB, CCDC184, ZNF365, ENTPD3, MICOS13, CHCHD4, C19orf25, NAV2, LHX6, NDUFA7, SLC44A3, PTPRE, ZBTB40, CEBPB, CHMP4B, DBI, VIM, SNCG, SELENON, METTL13, MED6, TXNDC9, REXO5, EVC, SNX17

Column: 11689_2018_9237_MOESM7_ESM.xlsx-Autism_vs_control_Voineagu-Unnamed_17
Genes (921): CISD1, GMPR2, LYRM9, LRRC17, FBLN7, FAR2, NAA80, IPCEF1, DPP10, SEH1L, SPACA9, ST3GAL1, TRIM4, ALDH4A1, EPS15, BHLHE41, ZIC2, ACKR3, RPL41, IQSEC1, SGCB, CABYR, SATB1, MERTK, SERTAD3, SOX2, CD93, ANXA7, SLC5A3, BAIAP2L2, DPYSL3, BBOF1, RPS16, ATP5F1D, SLC33A2, NUDT22, NDUFS4, AAMDC, TXNRD1, NME5, TMED9, COA1, ZNF425, PYGL, RTN4IP1, ZCCHC8, ADGRG1, GAD1, PCSK1, HDAC4, SLC16A3, SART1, CACNA2D3, SCYL3, ADCYAP1, PARL, FNDC4, TCEAL4, PNO1, CRKL, CPNE3, MCRIP2, USP11, GLIS3, FAM81A, RBPMS2, EIF5A2, MDK, FAAH, MDH2, NTRK2, ARID3A, CEP83, ANAPC4, PTS, ASB8, GSS, GARNL3, EXTL2, PTPRE, C19orf12, EPHX1, ATG2A, HSPA5, BCL6, CNN3, SLC45A1, ID1, CPVL, CRADD, EMP3, HCLS1, CCDC50, CEPT1, ZFP36L1, SLC35B4, PARK7, GNG5, HSP90B1, SON, RHBDF2, CREBBP, GABRB3, PIP4P2, TOP2B, ADA2, C19orf25, PEA15, STX2, MRPL2, SLK, ARFGAP1, PIPOX, MRPL55, AKR1C3, PNP, PFKP, FAM162A, WAS, PCDHB2, RPLP1, UBE2N, APBB3, PLPP6, PIM1, IGF2R, BCL2L12, VGF, YBEY, PLOD1, RRAGB, KCNK3, ANKRD26, CYTH2, HEBP2, RCOR3, DLX1, PTPRZ1, TMEM47, SLC15A3, RMND5B, CMTM3, KCNF1, CMTM7, METTL13, RNASET2, SLC7A4, SWAP70, EGFL7, MYG1, THOC5, MCEE, CALN1, SST, SLA, SERGEF, IGFBP7, EHD4, NAP1L5, SELENON, USP34, PDIA6, RPUSD3, ENTPD3, NQO1, NFATC1, SHMT2, PSMG1, OLFM1, EML4, GNA12, ANKS1B, TIMP1, NDUFB8, DNAI7, SLC2A10, CDC42EP2, CHMP4B, GRM8, NPM2, P4HA1, BRWD1, MLIP, TUBB2B, NIPA2, CHPT1, SUPT4H1, INPPL1, CLDN12, SRP72, ERLEC1, SNAP23, ITGB2, NRAS, MICOS13, KCNN3, LMF1, SGK1, BCAS2, IFI16, MAT2B, KPNA5, PDE4A, AEBP1, NAV2, GYPC, SCAPER, PILRA, RAB13, PPARG, SMPX, UBLCP1, CASP1, CNPY3, CRH, ZNF839, PLOD2, SLC7A5, EID1, DMAC2L, SPR, VEGFA, SVBP, PRCC, MYH9, ACOX2, TCEAL8, ZNF329, EXOC3, PGBD1, ABHD5, LCP1, MGST3, PDE8A, COPS6, SPP1, FIBP, HAGH, GOT1, MGAT1, SYNC, UNG, CUTC, SAMM50, MPP2, PRKCB, SLC38A6, ZNF226, SLC3A2, EIF2S1, BBS7, BCAR1, RELL2, ADSS2, EHD2, MTMR11, DSE, MSANTD3, KCNAB1, CEBPA, LIX1L, DHFR2, SPRYD7, GPRASP2, UQCRC1, KCNIP4, TUBG2, HEY2, TNFAIP3, ENDOV, TPST2, AEN, TXNDC9, NNT, SAT1, SLC25A12, CSNK1D, LRRC20, ZDHHC17, RNMT, DCUN1D2, TMX1, SMUG1, CIRBP, PPP1R2, GBA2, DHRS7B, ANKRD13C, DCAF16, MPHOSPH8, SLC40A1, ARMCX5, SPARCL1, ZNF618, ELMO1, NEK6, DCTN2, ZBTB24, CSTB, TTC19, ZFP2, VIP, EYA2, CARHSP1, SLC16A9, CXCL12, DGUOK, RPAP1, MYBPC1, SEC61A1, CASK, H2AC6, OSBPL11, BTN3A1, ANXA2, SH3GL2, UGGT2, ABHD14A, EIF2AK1, AMN1, TNFRSF1A, ZFAND2B, NECAP2, FGD3, RABEPK, KYAT3, SF3A1, NTAQ1, PINK1, LHX6, DMKN, MCL1, NIPSNAP2, GPNMB, LAMA5, ANAPC15, CADPS2, MED6, PPEF1, CHGB, CCNQ, VHL, NUDT5, SPRY1, GSTA4, MAP3K20, C8orf33, C1S, PKD2L1, SLTM, RAB39B, DDIT4, MS4A7, CPLX1, GAD2, ASB6, GNS, ATP5PF, MOB3C, MKRN2, APOE, GFM1, RNF122, VPS16, SEC62, ABHD3, ANKRD33, CAP2, FUS, WLS, DDIT4L, C1QA, JUN, MRPL4, EXOG, M6PR, RPN2, NPL, RAB3IL1, FGFRL1, SHD, GEM, ZNF423, PDGFB, TDRKH, RPH3A, MAT2A, COPG1, BTG1, RPL14, ABI3, STAMBPL1, CYC1, SLC7A2, COQ3, VASP, UCHL5, STMN1, RMP64, MYBBP1A, TSPAN3, BCAP31, ITPR2, IDH3B, DUS2, CIC, CTSC, LAT2, SPTSSB, PODXL, PGLS, EOLA1, ASB13, RRP15, DHPS, AKNA, NME1, CPSF3, MGST1, ADM, GPN2, MTHFD2, SUV39H1, RAB4B, SOX9, FRMPD2, IL1RAPL1, PPIC, ASTE1, XRCC1, CCL2, BRICD5, LHFPL2, GANAB, FAM241B, SLC7A7, KDELR1, PLTP, MYOF, IGDCC4, LYN, FYN, PELI1, CADM1, NFX1, PLBD2, CKS2, CD14, PBX3, FYB1, FKBP5, NKIRAS1, ABTB1, OXR1, TMEM176A, VIM, PPME1, RGS2, CSMD1, NEUROD6, CAVIN2, EVC, CA12, EEF1AKMT3, PRCP, CADPS, S100A10, CLDN10, WDR25, POLRMT, TGIF1, INCENP, SECISBP2, CMIP, TMEM18, MTMR2, UBL7, PELI2, ZBTB40, PEX16, HAP1, SEM1, SPI1, PSMD2, PLIN2, NDUFAB1, ATP5MJ, AQP1, ST8SIA5, NFXL1, CD34, SYT13, CD99, ITGAV, STAT3, ZC3HAV1, S100A11, LAPTM5, PDK4, C1QB, CD320, RUFY2, HINT2, SLC39A1, RAB29, SNX4, TMEM156, IMMT, AP3M1, HACL1, COQ10A, EMP1, FUNDC1, MPC1, KLHDC4, FBXO8, CKMT1A, SPPL2A, ICMT, JAM2, SNU13, IRF2BP2, PALLD, MTMR7, ANXA1, INPP5J, FH, SLC25A27, H2BC5, WDR54, BIRC3, KCNJ16, PWWP3A, PANX2, IDH3A, YBX1, CDK5RAP1, MYRIP, CYP2E1, RPS15A, LRCH2, ACBD6, COPS7A, ABCB10, BEX4, ABCB9, DUSP18, GNG3, ADCK1, NLE1, CFH, PC, BAZ1B, MAFA, NUPR1, TSR2, SLC2A5, YBX3, ITGB5, RHPN2, ACTL6B, NET1, LHX2, IDS, ZNF559, ATP5F1A, EGFR, PPP2R2B, USE1, BLVRA, NCALD, FGF9, TMEM100, PPOX, KLHDC2, DTD1, RAB23, ZNF7, NFE2L2, CDC16, ACOX1, AKTIP, ATP5PD, ABCG2, HDGF, PRMT8, NFIL3, RIT1, PTBP1, PAK1, DYNC2I1, BACE2, ASIC3, PUS7, KATNB1, CEBPB, PACRG, ICA1, DTNA, POLR3C, SRPX, PIH1D1, ZNF365, RBSN, DCAF12, GSTO2, CTSZ, SERTAD2, COIL, DOCK2, IDH1, TM7SF2, SNRPA1, COQ6, PHF21A, ZNF77, TMEM51, ZFHX3, CXCL16, CHCHD4, ATP1A2, NFKBIZ, AQP4, HSPB1, STAT4, GNB5, TOPBP1, CCDC184, OLA1, PCGF6, DNAJC19, KBTBD7, WWP2, ITPRIP, MAP1A, FBXO44, H1-2, EIF2AK2, QTMAN, KCTD13, SRA1, TRPT1, SOCS4, ANO6, ACOT4, RBM4B, RCAN2, LY96, ALKBH3, COPS7B, SNRPB, UTP18, FAM43B, CAAP1, HCN1, TEF, PSMD9, HMG20B, SNAP25, DPP8, ANXA11, PTPRN2, MGARP, IFI6, DFFA, CD81, GOLIM4, CAND2, ABCA5, MYOZ3, CD151, TNFRSF10B, SLC30A9, SNCG, SLC41A1, SERP1, ACTR1B, TPK1, ADPRHL1, KRT222, NCKAP1L, DHCR24, TIMP3, ABLIM1, PLAT, BTN3A3, NCAN, SNX17, KCNH8, NACC2, ARHGAP30, OVOL2, HMOX1, BOLA3, ZNF25, SMAP1, UCP2, HNRNPM, NRSN1, HNRNPUL1, RAD1, MKNK2, CDKN1A, SDC2, NDUFAF1, CDA, KANK1, ACTR1A, MAOB, SOX4, DOLPP1, STAU2, CHSY1, SPCS3, FAM111A, LMAN2L, TGM2, ASXL2, ACTR6, VSIG4, HPF1, BEX5, AGPS, FBLN1, NADK2, ANKRD37, TNPO1, NUDT2, TOR3A, FAM177A1, DHX35, CLDN5, ABCA1, CBX1, MAPK10, NAXD, CCNG1, OCIAD2, USP5, VKORC1, GPRASP1, RPS19, CDC7, FAM181B, HSPB3, REXO5, SLC30A5, GMPPB, APOC1, NTN4, ALG13, KLHL3, USP37, AKR1C2, CDC42EP4, BMP7, ITCH, DCTN6, PLXDC2, DDA1, DOK2, STAM, RAB1B, BST2, WDR73, GFPT2, USP3, RNF126, RAC2, STN1, LYPD1, ROM1, DNAJC18, PM20D2, TMEM8B, TRPM6, AQP6, CPNE9, APEH, GBP2, COLGALT1, FAM120A, TTC1, SLC25A39, CITED2, RWDD2A, PABPC4, HARS1, CEBPD, SLC6A17, CD53, TRIO, ISG20L2, ATP6V1E1, NXN, RRP7A, ANXA5, GPLD1, IGFBP5, PPP1R3F, CCT3, DCLK1, C1QC, CACHD1, VGLL4, MARCHF3, NECTIN1, BCL2L13, CTSA, MRPL16, NDUFB7, SLC9A9, PDHB, ME3, CCT6B, SCRG1, PDCD2, UGDH, PAPOLA, CD86, VAMP8, PLCD1, EDN3, TMEM216, BRPF1, NIBAN2, ITM2C, LRRC47, GOLGB1, THBS4, SPATA7, XKR8, SLC44A3, SORD, MSN, BAG3, AIFM1, DYNC1I1, SDHAF3, RASAL1, FGR, ANTXR2, IFNAR1, RRAGD, AHI1, TMUB2, CFAP91, RGMA, MKNK1, TMEM208, TARBP1, TRIM52, CTSB, LGI3, SVOP, MRPL11, ATP2B4, RAB31, TDP1, SERTAD1, MYH7B, DNAJB6, ATRNL1, ELF1, IRAG1, PCDHB4, PLA2G7, TRMT11, NRXN1, CCDC25, RGS7, ZBBX, CHCHD6, NFKB1, MAU2, ATG7, SDF2L1, CHMP6, RNASEH1, PSMG3, KLHDC9, PIGS, GLMN, TAGLN2, PCP4, PIAS2, MRPL15, PITRM1, DNAJB1, DBI, LRRN1, MRI1, GRPEL2, DBX2, XPR1, SLC16A10, ATP8B4, PDLIM3, ATPAF2, LINS1, SEC14L1, SOAT1, ELK1, NDUFAF5, PRKAA1, HYLS1, TRO, EXOSC9, PLCE1, KCNS3, SERF2, DOP1A, ZMIZ1, STK39, CALR, SFTPD, CORT, OCA2, ISOC2, OLR1, RNF135

Column: 11689_2018_9237_MOESM5_ESM.xlsx-Synapse_and_mito_pathways-Table_S4_Synapse_pathway_and_mitochondria_pathway_genes; 11689_2018_9237_MOESM5_ESM.xlsx-Synapse_and_mito_pathways-Unnamed_1
Caption: the “mitochondria pathway” as those that overlapped with the GO term “Mitochondrion” (Additional file **5**)  Table S4. Synapse pathway and mitochondria pathway genes. The mitochondria pathway genes were downregulated in autism cerebral cortex in Parikshak et al. and were members of the GO “Mitochondrion” term. The synapse pathway genes were also downregulated in Parikshak et al. and were members of the UniProt “Synapse” term. All genes in the synapse pathway and in the related “M12” module from Voineagu et al. [17] were excluded from the mitochondria pathway. (XLSX 16 kb)
Genes (30): ICA1, GRID1, GABRA1, LGI3, VWC2, DLGAP1, NRN1, GABRB2, CABP1, GRIN2A, SVOP, SYT12, GLRB, PICK1, CADPS2, KCNA1, SV2B, ATP2B2, CHRNB3, KCNA2, CADPS, DNM1L, SYT11, ARHGAP44, SYT2, ARFGEF2, VAMP1, TOR1A, ANK3, PJA2

Column: 11689_2018_9237_MOESM5_ESM.xlsx-Synapse_and_mito_pathways-Unnamed_4; 11689_2018_9237_MOESM5_ESM.xlsx-Synapse_and_mito_pathways-Unnamed_5
Genes (57): TOMM20, MRPL37, MAT2B, SAMM50, CIDEA, SDHA, NFU1, OGDHL, SLC25A3, ATP5F1A, SLC25A14, AUH, MRPS9, NIF3L1, UQCRH, GABARAPL1, AFG3L2, SLC25A36, KIFBP, NAPG, NARS1, COQ6, COX7A1, FIS1, MFN1, ARMC1, ATP5F1D, E2F1, AGK, SUCLA2, PPP2R1A, PPP3CA, OAT, OCIAD1, ATP5F1B, MAPK9, TTC19, UQCRFS1, MTX2, KCNJ11, TIMM17A, OXA1L, MOAP1, NNT, SLC8A1, NDUFS2, SUCLG1, MFN2, BECN1, GOT1, NDUFS3, MCAT, MYG1, PEX5, BNIP3L, NDUFS1, DLAT
